Paper: PMC10879170 (part 3 of 3)
Source: Rummagene, which extracts columns of genes from supplementary tables. Genes are given as human symbols even where the study used another organism, and not in the table's order.

Column: 41598_2024_54724_MOESM3_ESM.xlsx-cell-cell_adhesion-geneSymbol
Genes (865): SYNJ2BP, CCL2, CDH17, MAPK14, PCDHGB7, F11R, BAD, PLPP3, PIK3R6, NEXMIF, IDO1, SH2B3, PTPRC, MAD1L1, PCDHGA6, METTL3, CDC42, BLOC1S4, KLRC4-KLRK1, CELSR3, NPHP4, PCDHB1, IL6, PCDHA8, EPB41L5, CD9, CDH26, IL12B, FUT9, PCDHB14, CDH18, PIEZO1, ZP3, KIFC3, PTPRT, TRO, HSPH1, MUC21, PCDH11Y, PODXL, IFNB1, CD6, SELL, PCDHAC1, CCL28, ADAM9, CYRIB, HSPB1, NCAM2, NLGN1, LGALS3, IL21, PKP3, KIFAP3, BMP4, PTPN23, ZNF703, PAK3, FGFRL1, KIRREL3, CTNNA1, IL1RAP, PCDH1, PDLIM5, FLOT1, LIMS1, RAC1, CLDN8, SPN, KIRREL1, CD200, PTPN22, BCL2, PCDHA6, SLITRK2, RASAL3, HLA-DRA, DUSP3, PCDHGC4, FUT3, CDH19, SLC39A8, GTPBP4, GP1BA, SMAD7, LGALS1, PKD1, DSG3, MALT1, PCDHA1, SOX2, ZBTB1, ZBTB7B, VSIR, IL2RA, RHOH, PPM1F, CDH23, FAT2, SKAP1, TNR, GRAP2, PAWR, PCDHB10, REG3A, ARVCF, CYP1B1, IFNL1, TNFRSF21, LAX1, PAG1, PDGFRA, PRKG1, FUT4, NECTIN2, IL36R, CD200R1, PTPN6, GNRH1, NRARP, PARVA, MYPN, GOLPH3, LGALS9, EPO, PIP5K1C, LAMA5, ROPN1B, SELE, CDH16, NFAT5, HBB, AP3D1, ITGAV, CLSTN1, CDH4, CLIC1, APOA4, LGALS9C, PVR, SIRPA, SIRPG, AMIGO1, ITGAM, KIRREL2, PEAR1, RAC2, PKP2, PCDHA12, CCN1, TMOD3, MPZL2, SRF, SIRPB1, PCDHB16, PCDHGB4, KIT, MARCHF7, CD93, CD80, LEF1, TENM3, ITGA8, MAP2K5, RC3H1, ITGB7, PCDH15, AKNA, PCDHA2, BMP2, CD177, NLGN2, CEBPB, VTCN1, SDK2, MAG, NR4A3, ZBTB16, FXYD5, RELA, FGG, ADGRL1, CLDN7, TLN2, CDH1, GPAM, SOX9, CXCL12, IL7R, EXT1, CLDN18, PYCARD, VSTM2L, IGFN1, PCDHA9, DSP, PPIA, CLEC4M, PERP, LRRC7, TNFSF9, CLDN10, FLOT2, IFNA2, TLN1, JAM3, NPTN, FUT7, IL10, AMIGO2, TMEM131L, FYN, CLSTN2, IRAK1, PPP1CA, GCNT2, DOCK8, NRXN3, PRKCD, TMIGD2, DLG3, LGALS7B, SOX13, GATA1, NOD2, EBI3, IL1RAPL1, PRKCQ, ACTG1, MYL9, P2RY12, TNFRSF13C, FGB, CDH11, CD86, NOTCH1, PTPRM, CDH10, CSK, CR1, SHH, SRPX2, AJUBA, NECTIN3, LRRC4C, TWSG1, JAG1, IL1B, CLDN15, IL23A, SWAP70, PCDHB5, BTN2A2, SOCS1, STXBP6, MILR1, SELPLG, CSTA, MAD2L2, SPARCL1, CD40LG, IL27RA, NFKBIZ, ZDHHC2, ACVR1, THBS4, GCNT1, CCL21, BTLA, TNFSF11, ZC3H8, PCDHA3, HLX, PLA2G2F, FCGR2B, SIGLEC1, ST3GAL4, MPZ, PIK3CA, KLRK1, CNTN6, MDK, MDGA1, PTPRS, ASS1, HAS2, PCDHGB1, PTPRF, VEZT, RAG1, ASTN1, BSG, CDH3, GLDN, NPHP1, IZUMO1, MSN, PTPN2, CDSN, ITGB5, CLDN17, WNT7B, TJP1, ADTRP, GATA5, CX3CL1, TIGIT, PCDH17, ITGA6, CRB1, BMP5, PAK2, PKD1L1, MYOT, LYN, PIK3R1, WNT3A, PLA2G2D, MYB, CD276, KLF4, ROBO1, CRISP2, TENM2, LAMA3, VCL, IL15, IL18, GRID2, PCDHA10, TNFSF14, PCDHB11, NECTIN4, CNTN4, ADAMTS18, CD24, TRAF6, LILRB1, CDC42EP1, CCL5, FBLIM1, CEL, HMCN1, PCDHAC2, ITGAD, MMP24, FOXA2, FSTL3, NTNG2, COL14A1, CEACAM1, GPC4, CDH13, JAK2, LRFN5, TBX21, MPL, SYK, BCL6, VSIG4, CLDN11, IL4, MYADM, SRC, IL20RB, CELA2A, NTN1, PELI1, CBLB, PDPN, CLEC4G, ITGB2, ACTB, CD55, PLXNB3, FGA, CLDN3, PSEN1, CNTN2, CBFB, NEXN, SCGB1A1, OBSL1, PALLD, ATP2C1, MAGI1, DMTN, PCDHGA5, CDH12, CD3E, CLDN2, PCDH8, RAP2B, ICOSLG, HFE, PCDHA11, PCDHGB3, CD44, ADAM19, PCDHB3, CCR2, SFTPD, GRB2, ANK3, GFUS, SEMA4D, ICAM4, CELSR1, PRKAR1A, PECAM1, WNT5A, TRIM29, PAK4, CD300A, DLG1, GPC6, CDK5R1, RAPGEF1, CCL19, LRRC4, CORO1A, AFDN, PCDHB8, BCL10, CLDN19, NF2, RIPK2, ADD2, PCDHB9, PDCD1LG2, XG, HLA-G, IL23R, CCDC88B, S100A11, ICAM1, STXBP1, HSPD1, TARM1, ICAM5, STAT5B, CTNNB1, POPDC1, LAPTM5, TGFB1, DLG2, METAP1, RARA, COL8A2, PLG, PNP, CADM1, SDK1, LRFN4, CD164, SLC7A11, DSG1, GATA3, UBASH3B, PCDHA5, EFNB3, ANXA9, EPHA7, CD4, DLG4, DPP4, WNT1, ETS1, CD28, ASTN2, HLA-DRB1, PCDHGC5, ITGB3, PPARA, AP3B1, ANXA1, TMEM47, L1CAM, CRTAM, LAG3, ANXA2, CERCAM, PTPRU, ADA, RAB10, SLITRK3, SERPINF2, PDCD1, PKP4, NT5E, TENM4, ADGRL3, PRDX2, LCK, PCDH20, EMB, CSRP1, VEGFA, CDH5, IL1RN, IL12A, EPCAM, TJP3, CD1D, PCDHGC3, IRF1, CEACAM6, FGL2, HLA-A, CASP3, IFNG, LILRB2, HLA-DPA1, LGALS9B, VNN1, CDH2, TGFBR2, MADCAM1, ICAM3, IGSF21, CD34, HAVCR2, ITPKB, PCDHB6, MAPK7, SASH3, YTHDF2, IHH, ZC3H12A, ZDHHC21, IGSF11, NFKBID, KRT18, HMGB1, TNIP1, LPP, COMP, FOXJ1, PCDHA13, IGF2, MAP3K8, NDFIP1, CEACAM5, SLITRK1, ERBB2, EGR3, PCDH9, MBP, NRCAM, CBLL1, CLDN4, CD209, FIBP, CLDN20, CD99, MYL12A, CTNNA3, RET, JAML, CLDN6, EFNB1, ZAN, JUP, CDHR1, DENND6A, EZR, PCDHGB6, ESAM, WNK1, PCDHGA1, RUNX1, AKT1, VCAM1, NCK1, EGFR, CDH7, ITGA5, EFNA5, DSC1, CXADR, SOX4, RHOA, ADAM8, ITGAL, JAM2, PLXNB2, PRNP, TNFSF4, PTK2, CD70, JAK3, DAB1, TNFRSF14, CD27, PCDH18, ITGA4, PCDHA7, RIC8A, THY1, PCDHGA7, CDHR3, NLRP3, CD160, XCL1, CX3CR1, VAV1, SERPINB8, NRXN1, NKAP, AMIGO3, ALCAM, S100A8, CTNNA2, PCDH11X, FER, GPNMB, LAMB1, CDH24, LRRC32, CTNND1, CCL25, MEGF10, MIA3, VSIG10L2, LOXL3, XBP1, ROCK1, ADIPOQ, TNFSF18, IL2, KIF26B, CD81, CD274, DSG4, IL6ST, SERPINE2, FAT3, ICOS, ROBO4, DNAJA3, CCR7, NTNG1, BMP6, FADD, DSG2, PCDHGA12, PRKCA, ABL1, NOTCH4, COL13A1, PCDH19, CD83, CELSR2, CD58, CD74, PKP1, PIK3CB, ZP4, HLA-E, IGF1, DSCAML1, PCDH7, CLSTN3, MINK1, DCHS1, ICAM2, HLA-DPB1, FOXF1, ATP1B2, PCDHB13, CDHR5, IL7, FAT4, ELANE, BMP7, LRP6, STK10, MEGF11, UMOD, IGSF9, ARG2, NCK2, PCDHB15, PCDH10, CDH22, TYRO3, FOXP3, ADGRV1, ALOX12, PCDHB12, ALOX15, PCDHGB2, COL19A1, AGER, CDH20, CBLN1, TESPA1, CAMSAP3, VSIG10, PCDHB4, FAT1, ARG1, VMP1, PCDHA4, SHC1, FERMT3, TNF, C1QTNF1, SCARF2, CD2AP, TRPV4, PCDHGA2, CD47, CARD11, TNFSF13B, CD46, CAV1, NPHS1, PAK1, TGFB2, CTNND2, SOX12, CITED2, PCDHB7, TENM1, ALOX5, NEGR1, OLR1, AIF1, S100A9, ITGA2B, PLAUR, CTLA4, IL36B, FN1, RDX, GNAS, TFRC, YES1, GLMN, CDH9, ITGA7, CADM3, PIK3CG, B4GALNT2, DSC2, RGCC, OBSCN, CDH15, BAIAP2, PCK1, RPS3, TJP2, PCDH12, LILRB4, BLK, PTPRD, FLRT3, PCDHGA11, CNN3, CRB2, CDHR2, PDPK1, ITGB1, DLG5, RNASE10, GLI2, APOA1, CD84, DSC3, GLI3, CRNN, CLDN14, CLDN23, FGL1, SDC4, TIPE2, NECTIN1, NODAL, SOCS6, MYH9, ELMO2, PDLIM1, SCRIB, CEACAM8, PCDHGA9, PRKCZ, IL4R, SPINT2, LRRC4B, JAK1, SELP, PCDHGB5, NPNT, RUNX3, CD33, SART1, RC3H2, ITGAX, NCKAP1L, HLA-DRB3, CXCL13, IGSF5, FOXA1, PLEK, PODXL2, CD5, SPTA1, CYFIP2, CDHR4, DUSP10, PCDHGA8, SOCS5, FLNA, EPHB3, PTPN11, NINJ2, PCDHGA3, TSPAN32, PTAFR, PKHD1, LEP, IGFBP2, CLDN9, PCDHGA4, UNC5D, ZFP36L1, TTYH1, LIMS2, ZAP70, ROBO2, RIPOR2, WNT4, CLDN5, CD2, PLEKHA7, DSCAM, DCHS2, DTX1, CCN3, CLDN1, CLDN12, CLDN22, PCDHGA10, CDH6, ZMIZ1, NLGN4Y, NLGN4X, IL12RB1, SELENOK, IL1A, CDH8, NLGN3, LRFN3, SLC7A1, BAIAP2L1, NRXN2, ILK, STXBP3, HES1, ROBO3, HLA-DMB, HHLA2, PCDHB2, CLDN16

Column: 41598_2024_54724_MOESM3_ESM.xlsx-regulation_of_immune_effector_p-geneSymbol
Genes (401): ZBTB1, CGAS, HMCES, MUL1, IFNLR1, CD80, TGFB1, CRTAM, IL18RAP, CEACAM1, ITCH, GAB2, RASGRP1, FBXO38, RNF125, PTAFR, SEMA7A, CD22, C1QC, DNASE1L3, ZMPSTE24, RIF1, LYN, C3AR1, LBP, FOXP3, CD244, CD1E, KLRC1, FES, CD177, LTA, FZD5, CR1, IFIT1, SPHK2, SELENOK, HLA-B, DHX58, C1S, CCR2, PPM1B, PRKDC, CD28, CLU, LEP, TARBP2, TICAM1, PTPRJ, NCR3, FADD, ANGPT1, IL12A, IL23R, RIPK2, VAMP8, NOS2, CD1B, KLRK1, CLEC7A, TREX1, AGER, APPL2, MYO18A, CLC, TSPAN6, CR1L, PRKCZ, MR1, CFB, IL33, CD46, CD160, GATA3, HLA-DRB3, TRIL, IL12RB1, IL20RB, HMGB1, NDFIP1, STAT5B, HPX, BCL6, XCL1, EXOSC3, ZDHHC1, USP17L2, RIPK3, MICA, SLC15A4, CD74, ITGB2, SYK, HLA-DRA, SH2D1A, TNF, TNFSF13, C4B, FGR, LGALS9, KLRD1, IRAK3, MAP3K7, CD96, CD1C, HLA-G, IL13RA2, PTPRC, PGLYRP3, TYROBP, FER, IGL, IL18R1, ADGRE2, APOA2, KLK5, FCER2, CRK, TRAF6, ANKRD17, IFNB1, SLC7A5, CD1D, A2M, IL1B, CYRIB, TNFRSF4, IFNL1, CPN2, DUSP10, APOA1, DTX3L, CFP, HLX, DHX9, RBP4, HTRA1, PROS1, STAP1, C4BPA, PCK1, CFHR2, C8A, TRIM6, WAS, MICB, TRAF2, IL18, SERPINB9, FGL2, ZPBP2, DDX21, CD55, STING1, PVR, RNF26, SASH3, CD40, PQBP1, APPL1, RC3H2, IL17A, TLR3, TRPM4, LGALS3, STX4, CLEC12B, C1QB, VAMP7, C5AR1, PHB1, ZC3H12A, IL4, PDPK1, BLK, IL1R1, SUSD4, NOD2, IL27, RAET1G, CFHR4, RC3H1, FFAR2, NLRP3, GRN, ANXA1, SPINK5, NCR1, C7, C8G, RIGI, SNX4, UNC13D, C8B, NSD2, HERC5, CFHR5, C6, TNFSF4, C4BPB, ILRUN, TRAF3IP2, IL40, C5, CLEC4G, PLA2G5, SLC22A13, B2M, CFH, IL6, SMAD7, CPB2, CCL19, GPI, PKN1, FERRY3, GPRC5B, PTPN22, IFIT1B, TGFB3, RSAD2, FFAR3, KLRC4-KLRK1, TLR4, HLA-DMB, PARP9, SIN3A, GATA2, XBP1, CUEDC2, RAP1A, TMBIM6, FCGR2B, TFRC, IL5, ATG5, PIK3R6, EIF2AK4, SHLD2, HLA-DRB1, HLA-F, CFI, CLCF1, TNFSF18, STXBP2, NLRX1, HFE, HAVCR2, SCIMP, STX7, IL2RA, CADM1, RARA, NECTIN2, TRAF3, CD19, FUT7, TSPAN32, DDX60, APOBEC3G, AP1G1, TGFB2, SLAMF8, NFKBIZ, HSPD1, C9, C1QA, MSH2, TP53BP1, HLA-E, PLA2G3, IL27RA, C2, LAMP1, PRAM1, ARRB2, MMP12, PAXIP1, PGLYRP2, IL4R, CD59, RAC2, PCBP2, CD81, KIR2DL4, KLK7, HSP90AA1, PARP3, FCRL3, NFKBID, IL7R, TBX21, FOXJ1, SHLD1, AIM2, NR4A3, APOBEC3F, ZDHHC11, KLRC2, IRF4, AZGP1, MALT1, STXBP1, TOMM70, CD226, JAK3, IL2, LAG3, IL17F, FOXF1, IFNG, BST2, DHX36, CD40LG, MAD2L2, HMOX1, BCL10, LILRB4, F2RL1, TLR9, INS, C1QBP, IL13, CFHR1, EXOSC6, CLNK, ZBTB7B, MZB1, CD47, SH2D1B, CXCL6, ZP3, RAPGEF1, MLH1, THOC1, VTN, DNASE1, MYB, IL10, CD5L, UFD1, CPN1, BTK, PYCARD, SUPT6H, IFT54, HK1, ENPP3, KMT5B, ELMOD2, RIOK3, ARG1, SEC14L1, HLA-A, C5AR2, SERPING1, NPLOC4, C3, LAPTM5, VAV1, VSIG4, CD1A, KMT5C, PGC, CD86, C4A, ICAM1, MAVS, RAET1E, F2, IFNA2, CD300A, LILRB1, RNF216, CR2, IL12B, SLAMF6, STAT1, WNT5A, TNFRSF1B, SOCS5, PPP3CB, CD84, LOXL3, CD36, ITGAM, SHLD3, TRIM44, RPS19, C1R, TNFRSF14, PTPN6, TKFC, IL23A, GPATCH3, LOC102723407, TNFAIP3, SERPINB4, IL15, IL21, ZNF683

Column: 41598_2024_54724_MOESM3_ESM.xlsx-external_encapsulating_structur-geneSymbol
Genes (393): SFRP2, ELF3, PDGFRA, RB1, ICAM1, KLK2, THSD4, EFEMP2, CARMIL2, PXDN, LAMB4, FURIN, ITGA1, MFAP4, SERPINH1, ATP7A, LAMA2, ICAM2, MYH11, FN1, SPOCK2, CRTAP, COL1A2, MMP17, TPSAB1, LAMC3, MMP8, VCAM1, KLK7, KLK4, BGN, CAPNS1, ICAM5, DDR2, CYP1B1, TNF, SOX9, ADAM8, MMP23B, MPZL3, B4GALT1, HAS3, ITGA3, MMP27, MMP3, FOXC1, MATN3, ITGA8, ADTRP, HTRA1, MMP16, C6orf15, TIMP2, CD47, FGA, ACAN, ADAMTS16, GAS2, SERPINB5, LAMA1, TMPRSS6, ECM2, CMA1, KIF9, ADAMTS15, ADAMTS3, CTSV, COL6A2, WNT3A, ITGA2, IL6, PDPN, ITGA11, ENG, SULF2, CSGALNACT1, CTSS, WT1, PHLDB1, HAS2, CAPN1, TGM1, COL27A1, CAV2, TNXB, SMAD3, MPV17, F11R, ITGB5, ERO1A, COL6A1, AGT, HSPG2, AGRN, RGCC, DDR1, COL19A1, AEBP1, SPINT2, MMP15, FERMT1, CTRB2, ADAM10, ITGAL, ITGB8, LOXL2, ITGAD, MMP1, ETS1, COL9A3, MMP19, ADAMTS5, APLP1, COL5A3, ITGB3, IHH, COL28A1, COL9A1, ITGAE, LCP1, LAMA3, ADAMTSL1, COL4A5, COLQ, TGM3, SMOC1, CCN1, MMP7, ITGA7, ANGPTL7, EXT1, MMP26, BCAN, COL5A1, GPM6B, HPSE2, MYO1E, OLFML2A, ITGAM, MIA, ITGA6, CST3, ADAMTS4, ITGB4, MATN1, HAPLN1, ANTXR1, MMP9, LTBP3, SERPINE1, RIC8A, TLL1, SCUBE1, PDGFA, DCN, MARCOL, DSPP, BMP2, TTR, DPP4, MFAP5, COL2A1, MMP13, FBN1, COMP, NID2, FMOD, ICAM4, COL14A1, RECK, LAMA4, ABL1, ADAMTS1, NOTCH1, COL4A6, FGFR4, FAP, CLASP1, SMPD3, LOXL4, COL17A1, TNFRSF1B, SULF1, COL15A1, COL9A2, RIC1, QSOX1, FLOT1, TCF15, KDR, SPINT1, HAPLN2, COL11A1, KLK5, CREB3L1, TNC, ADAMTS12, EGFL6, APP, NPNT, COL24A1, MATN4, COL22A1, COL8A2, MMP12, ELN, SPP1, FOXF1, ADAM15, FBLN2, FLRT2, HRNR, TIMP1, DAG1, GREM1, CTSL, ITGAV, MMP10, LRP1, ADAMTS7, PRDX4, TLL2, ADAMTS2, GFOD2, TNFRSF11B, COL5A2, VWF, EXOC8, CPB2, ITGB2, SPARC, BCL3, TGFBI, ITGB7, DMP1, ELANE, HSD17B12, ITGAX, NR2E1, FBN2, MADCAM1, LAMB3, SLC39A8, COLGALT1, NOX1, PECAM1, MFAP2, RAMP2, COL8A1, ITGA10, HPN, SCUBE3, BSG, ADAM19, CD44, GAS6, SERPINF2, MYF5, MMP24, TGFB1, COL4A1, CTRB1, CDH1, ADAMTS17, HAS1, VTN, TIE1, IBSP, ITGA9, COL4A3, THBS1, PLG, EGFLAM, FSCN1, POSTN, ADAMTS10, CHADL, TGFB2, NTNG1, COL13A1, SMOC2, NID1, CCDC80, A2M, CLASP2, CAPN2, COL16A1, ADAMTS20, ITGB1, SCX, COL6A3, P3H4, TMEM38B, ERCC2, SLC2A10, COL12A1, ADAMTS18, LOXL1, LAMB1, COL7A1, OPTC, TNFRSF1A, MMP21, PHLDB2, ST7, POMT1, ICAM3, ADAM12, ITGB6, NDNF, KLKB1, FBLN5, ADAMTS14, SERAC1, LAMC2, VWA1, SH3PXD2B, NCAN, ADAMTSL5, CTSG, FGG, ADAMTSL2, FOXC2, MMP28, DPT, MELTF, COL18A1, PDGFB, COL11A2, MMP14, PRSS2, SPINK5, ADAMTSL3, COL4A2, ADAMTS13, FGF2, LAMA5, PRSS1, ADAMTS6, ADAMTSL4, COL23A1, NF1, CCN2, COL4A4, WASHC1, NOXO1, NTN4, LAMB2, PTX3, VCAN, LUM, ITGA4, CTSK, NTNG2, MMP2, CFLAR, JAM3, ITGA5, EMILIN1, JAM2, LAMC1, MMP20, LOX, PAPLN, LOXL3, BMP1, ITGA2B, TNR, SH3PXD2A, FBLN1, OTOL1, PLOD3, FKBP10, CRISPLD2, CAV1, FOXF2, ADAMTS19, KAZALD1, TGFBR1, CAPNS2, NPHS1, RUNX1, COL10A1, MMP11, ADAMTS8, ADAMTS9, ATXN1L, MMP25, VIT, FGB, NFKB2, COL1A1, COL3A1

Column: 41598_2024_54724_MOESM4_ESM.xlsx-Integrated_meanRank-TF
Genes (1609): LEF1, MYBL2, TIGD4, ZNF135, ZNF347, ZNF365, MZF1, CGGBP1, SETBP1, ZNF771, HOXC4, GATA6, MITF, ZBTB16, HINFP, ZBED1, GRHL2, GLI4, ZFP62, POU5F1, ZNF780B, FOXP2, YY2, ZNF619, LHX3, DMBX1, ZFP1, ZHX3, ELF4, FOXD4L4, HOXB6, IRX4, HOXC12, ZNF141, ZBTB40, ZNF512, HES4, ZNF627, ZNF560, ZNF735, BCL6, ZNF302, TRERF1, ZNF449, LHX1, NEUROD1, ZBTB8B, LHX5, SCRT1, ZNF711, ZFHX3, POU2AF1, IRF7, ZNF445, MNT, ZNF354A, DNTTIP1, ELF5, ZNF706, ZNF705B, FOXE3, ARNT, TFDP3, ZNF23, TBPL1, ZNF35, MYCN, SOX18, ZNF391, ONECUT1, HSF5, ZNF284, TCF15, NR4A1, ZNF45, SMYD3, HMX3, SOX2, ARID2, ZNF764, ZSCAN16, KMT2A, HSF2, HMG20A, ZIM2, ZNF691, ZNF169, BARHL2, ZFY, ZNF117, MLX, SP2, RBAK, ZNF728, ZNF354C, ATF3, ESR2, ZNF22, HOXB13, MEF2A, TBX4, CDX2, ZMAT4, MGA, ESRRA, EBF1, PROX1, TIGD2, FOXF2, GCM2, CIC, MAFF, ZNF823, ZSCAN1, POU3F2, POU4F1, ZNF239, ZBTB7C, ZNF783, SOX1, ZNF267, TEAD3, ZNF623, TFAP2B, ZNF146, ZNF396, SOX15, DLX1, PHOX2A, KIN, BACH2, ZNF133, SOX21, AHDC1, ZNF24, ZNF852, ZNF143, NFIX, NR2F2, FOXO3, ZNF789, GSX2, ZNF320, SALL3, EN1, ZNF283, RBPJ, RARB, ZFP42, ZNF513, TOPORS, SP9, ZNF605, NR4A3, IRF8, DLX5, ZBTB44, TGIF2LY, ZNF426, SOX8, PROP1, HELT, THAP10, ZNF570, ZNF816, FOXB1, FOXD4L5, ZNF180, ZNF358, HOXD12, ZNF804B, DZIP1, ESR1, ZNF257, NCOA1, ZNF165, THAP5, KCMF1, ZNF10, MBD1, ZNF451, ZNF701, HOXA11, ZNF583, E2F7, ZNF787, ATF5, ZNF25, ZBTB49, CREBZF, STAT5B, FOXH1, HOXB1, FOSB, ZNF532, ZNF273, ZNF235, POU2F2, SPZ1, ZBTB42, ZIC5, HMBOX1, ZFP64, ZBTB7B, REPIN1, ZNF551, MECOM, FEV, KAT7, HOXB8, ZNF501, SOX11, TFDP1, TCF7L2, ZNF700, ZNF304, PAX1, CBX2, ZNF264, KDM2B, HIF1A, IRF3, ZNF319, HOXA2, BHLHA9, PKNOX1, ZNF684, SIM2, TCF24, ZNF766, ETV3L, HNF4G, LIN28B, TP53, ZSCAN4, ZBTB46, GLIS1, CREB3, MYC, ZNF883, ZNF33B, ZNF296, HOXC8, NR3C2, SMAD3, ZNF75A, TBX6, ZNF260, FOXA2, HOXD3, LHX2, NANOGP8, MYBL1, FOXJ1, ZNF552, GATA2, ZNF675, TFAP2A, GTF2B, ZNF708, ATF6, GZF1, BATF, FIZ1, ZNF773, ZNF503, GLMP, FOXR1, ZNF197, ZNF594, IRX6, ZNF282, ZNF549, NCOA3, SOX17, TRPS1, CDC5L, FOXL2, FOXA1, RARG, NPAS2, ZNF814, MAX, PTF1A, SNAI2, AKAP8, ZNF346, SP7, ZNF112, GRHL1, KLF5, DDIT3, WT1, HLX, SMAD9, ZXDC, ZNF473, ZEB1, FOXF1, FOXK2, SREBF1, ZNF337, EGR2, ZNF550, HES6, ZFAT, BCL6B, ETV6, MBD3, IRX5, USF3, ZFPM2, PRDM5, LTF, ZNF566, ZBED11, ZNF14, LBX1, ZNF792, HOXA5, IRX3, MESP2, MAFG, MBNL2, ZNF562, CUX1, ZNF230, MYNN, BMAL2, SEBOX, ZNF492, ZNF121, ZNF77, MXI1, ZNF804A, REXO4, BSX, ZNF138, ZNF671, ESRRB, ELF1, FOXB2, ZSCAN21, FOXO6, ZNF665, CXXC5, ZNF226, HOXD8, ZNF468, BARX2, EGR1, TLX1, NR5A1, SATB1, ZBTB6, ZNF404, THRB, IKZF2, ZNF182, NEUROG1, AHR, ZNF644, ZFP41, ZNF621, ZZZ3, TRAFD1, SNAI1, ZNF709, ZNF30, ZNF727, THAP9, ZNF772, ZNF843, YBX2, DOT1L, RARA, PAX2, ZNF8, NFKB2, TBP, ZNF286A, NR2E1, MAFA, L3MBTL3, ZNF418, ESRRG, ZNF791, PLSCR1, ETV3, ZNF420, GLIS2, ZNF793, ZNF91, JUND, ZNF543, SOX4, ZBTB34, ZNF367, MXD1, ZNF648, ALX1, ZGLP1, ZNF778, ZBTB48, ZNF92, MKX, ETV2, ZNF233, MBD6, NR1D1, ZNF217, ZIM3, ZNF565, DMRT3, ZNF440, HOXD4, FOXL1, PRDM2, TAL1, ZNF529, ZNF780A, MTERF4, ZNF462, ZFP3, IKZF4, ZNF749, ZNF500, ZNF800, KLF11, CENPS, ZBTB45, ZIK1, ZNF575, CREB3L1, ZNF280B, HNF1B, ETV7, OLIG3, HSFY2, CAMTA2, THAP12, TCF23, SIX3, DUXA, ZNF436, ZNF517, KLF14, FOXD4L6, ZNF703, ZNF658, ZNF251, DBX2, SALL1, SPDEF, PRDM4, POU1F1, LMX1A, BHLHE41, ZNF880, ZNF276, RXRB, ZNF205, AEBP1, ZNF835, ST18, AR, CREBL2, JUN, CHAMP1, SETDB1, ZNF578, FOXI2, SNAPC5, ELK4, ZNF34, ZNF704, ZBED4, ZNF350, KDM5B, ZNF610, NFE2, IRF4, ZNF280D, MSGN1, ZNF219, EMX2, ZNF626, ZBTB22, ZMAT1, FOXG1, ZIC1, ZNF213, ZNF579, ZNF737, MYOD1, MYB, STAT3, RFX6, BCL11B, TFCP2L1, ZNF547, TEAD2, ZNF93, ZNF582, CLOCK, ZNF653, DACH2, ZNF416, ZNF865, TAL2, EN2, PHF21A, MXD3, JDP2, ZNF729, ZBTB47, SALL2, ZNF214, ZNF676, ZNF511, SAFB2, EGR3, PROX2, TWIST1, TFEB, ZNF250, E2F2, THAP8, HMGA1, ZXDA, E2F3, HOXB3, PCGF2, PAX8, ZNF568, RBCK1, ZNF275, VAX2, GMEB1, KLF13, ZNF134, NFATC4, PDX1, ZBTB17, RELA, ZNF322, MBD4, ADNP, XBP1, ZNF683, HOXA6, PURG, ZNF256, MTERF3, PRDM10, NEUROD2, SLC2A4RG, ELK3, GLYR1, TET3, TBX15, ZNF211, PAX6, RORA, FOXE1, ZNF530, FOSL1, SOX14, ZNF485, ZBTB26, ZNF419, HOXD9, NPAS3, CEBPZ, ZKSCAN8, ZBTB25, ZNF333, GATA1, SALL4, ETS1, PHOX2B, ZNF730, LMX1B, ZNF37A, RHOXF1, ZNF573, PA2G4, RXRA, CREM, ATMIN, HEY2, ZNF19, SPEN, ZNF561, ZNF483, ZNF654, CSRNP2, SGSM2, JRKL, HMGA2, GLIS3, ZNF808, ZUP1, SIX4, ZNF469, KCNIP3, NFAT5, THAP6, IRF6, ZNF100, ZSCAN5B, NR2E3, CHCHD3, ZNF846, CRX, CBLL2, SAFB, SRCAP, TBX18, HSFX2, ZFP30, TCFL5, HSFY1, PAX4, BARX1, ZNF670, PRR12, CENPX, TCF4, NFE2L1, ZNF189, NFATC1, ZNF580, ZNF274, PRDM6, ZNF860, DPRX, PAX7, MAFK, KLF6, ALX4, ZNF415, DACH1, ZSCAN25, THAP7, ZNF263, ZNF486, TFDP2, ZNF649, ZKSCAN7, KLF10, BATF3, TIGD5, ONECUT3, GSX1, TBPL2, ZNF430, SCMH1, CC2D1A, ZFP69B, TCF7, ZNF526, HOXB5, ADNP2, ONECUT2, HOXD11, ZNF384, NHLH1, HLF, ZNF777, HEY1, SP3, ZSCAN29, HES5, POU4F3, ZNF710, ZBTB18, ZNF662, CSRNP1, ZNF614, EVX1, PGR, PITX2, ELF2, HOXD13, MNX1, ZNF48, ZNF177, SKOR2, POU3F3, ZNF18, VSX2, THAP11, ZNF181, IRF2, POU3F1, FOXC2, ZNF717, NFX1, ZNF716, ZNF32, NR4A2, THAP2, ZNF674, NFATC3, EBF4, TPRX1, SPIC, TBX3, ZNF587B, CARF, ZBTB37, SIX1, ZNF555, ZIC3, HES3, HOMEZ, ZNF41, RXRG, NEUROD4, ZNF830, AHRR, ZFP90, RLF, HESX1, FOXC1, ZBTB7A, SMAD5, BHLHE40, JAZF1, RORC, ZNF875, ZNF79, ZNF607, HMGN3, EOMES, ZXDB, DMRTA1, OVOL2, ZNF677, RUNX1, ZNF224, ZNF497, ZNF221, ZNF428, CXXC4, TIGD3, SKI, L3MBTL1, MLXIP, ZNF672, ARID5B, CEBPD, MYT1, TSHZ1, ZFP92, ZNF385C, ZNF628, ZNF616, NHLH2, ZBTB9, ZFP14, ZNF175, TERF1, NR2F1, POU4F2, ZNF366, ZNF608, ZNF318, HOXD1, ZNF630, HHEX, THYN1, ZNF618, SP6, FOSL2, RFX5, YBX1, ZSCAN18, ZNF76, ZNF697, PRDM9, TTF1, ZNF595, HOXA10, POU3F4, LHX6, ZSCAN26, ZNF850, ZNF316, LHX9, ZNF202, SOX10, STAT1, ZNF395, ZNF564, GPBP1, TP73, ZSCAN30, NFIB, EMX1, POU5F1B, LIN54, ZNF891, ZNF584, HIF3A, ZNF84, ZNF124, HOXB2, GATA3, ARID5A, NME2, ZNF629, SCAND3, ARNT2, ZNF592, HOXB7, UNCX, KLF9, ZNF33A, KLF4, AIRE, ZBTB21, MEOX2, FOXN3, FOXK1, UBP1, HOXC11, HOXA7, NR1H3, ZHX2, ZNF248, TCF21, SP8, ZNF837, ANKZF1, TEAD1, HOXA13, GMEB2, ZNF763, ZNF721, ARID3B, ZBED3, MSANTD4, ZNF442, ARID3A, ZC3H8, SIM1, BAZ2A, ZNF208, ZNF707, NFYA, NAIF1, TBX21, ZNF518A, ZNF160, CREB1, BHLHA15, ZNF518B, MAF, E2F8, ZNF425, NR3C1, ZNF383, TGIF1, ZKSCAN1, RAX2, NOBOX, PLAG1, TFAP2C, ZNF782, THRA, RELB, ZNF223, TBXT, SRY, MAZ, PRDM1, ZSCAN22, ZNF132, ZNF234, ZSCAN32, PAX5, TBX10, ZNF606, ZKSCAN2, ZNF599, CDX4, PRDM8, PPARG, ZNF679, CEBPA, ZNF888, HMX1, ZNF726, NKRF, HOXC6, ZNF101, PITX1, CDX1, KLF16, ZNF581, SATB2, ZNF317, HIVEP1, EHF, ZNF554, NR1H2, NFYB, ZNF474, ZNF524, FIGLA, ATF2, THAP3, ATOH8, REST, GABPA, MYF5, ZNF28, ZNF155, TIGD6, RFX2, GLI1, OLIG2, ZNF587, ZNF285, ZNF410, ZBTB41, PREB, ZNF212, ZNF775, ZIC4, TEAD4, ARX, ZNF429, MEF2C, HAND2, PKNOX2, ZNF510, ZNF548, AHCTF1, GBX2, CAMTA1, OTX2, EGR4, SIX6, ZNF667, ZNF718, ZNF506, ZKSCAN4, MYRF, CREB3L3, FOXJ2, SP140, ERF, ZNF536, ZBTB12, ZNF441, IRX2, CXXC1, SRF, ASCL5, ZNF407, ZNF765, DRGX, E2F4, BBX, IKZF1, ZNF287, ZNF2, ZNF799, ISL2, ZNF136, TCF12, GTF2IRD1, MEF2B, TCF3, FOXJ3, ZNF438, CTCF, FOS, SPIB, HOXA4, SCRT2, ZNF174, OVOL3, ZNF20, YY1, ZSCAN20, NR2C1, TSC22D1, VAX1, ZBTB33, ZNF841, HOXC9, NACC2, ZNF98, INSM1, FOXN1, ZNF655, ZBED5, ZNF222, ISL1, TLX2, HES2, ZNF571, ZNF195, NR1D2, SNAPC2, ZNF525, ZNF600, ZSCAN10, ATOH7, FOXN2, STAT6, GLI2, ZNF609, HOXD10, ZNF750, FOXS1, DUX4, VSX1, NANOGNB, ZNF394, ZNF142, NFYC, ZNF521, ZNF569, NR5A2, ZNF215, FEZF1, ZNF597, PRDM15, EPAS1, RBPJL, ASCL2, HOXC5, MEOX1, NANOG, ZNF184, ZNF527, MSANTD3, SOX13, MEIS1, CUX2, SKOR1, ZNF479, ZNF714, ZNF611, TFAP2D, POU5F2, ZSCAN31, ZFP57, MTERF1, ALX3, ZNF493, SP1, POU2F3, HDX, MSX2, ATOH1, ZNF12, NFE2L3, ZIC2, SOHLH2, ASCL3, XPA, ZNF586, SP4, FLYWCH1, WIZ, KLF7, ZNF785, ZNF768, SOHLH1, ZNF669, DMRTC2, BRF2, ZNF534, ZNF280C, NFKB1, SON, ZBTB14, IRX1, NR1H4, CENPT, ZNF732, ELF3, ZBTB2, ZNF16, VENTX, KLF3, FOXD1, ZNF343, ARHGAP35, MSANTD1, TWIST2, NEUROG3, HOXC13, ZNF232, SOX3, SMAD1, ZNF747, ZNF443, ZNF845, ZNF280A, EBF2, ZNF688, L3MBTL4, PBX3, TFEC, GTF2IRD2B, SP110, ZNF576, TCF7L1, PPARA, ZNF74, ZNF624, TBX20, ETV1, MSC, ZSCAN23, ZNF334, KMT2B, NPAS4, ATF6B, HSF1, MTERF2, MYT1L, ZBTB11, PBX2, ATF1, ZNF207, MYCL, ZNF646, CREB3L4, CEBPB, OLIG1, DLX2, ZNF512B, ZNF140, PBX4, POU6F2, FOXN4, ZNF200, DMTF1, STAT2, TEF, ZNF681, ZNF480, TLX3, HMG20B, ANHX, PHF1, MECP2, ZNF83, ZNF335, DPF3, SNAPC4, FOXI3, FOXD4, BCL11A, HIC2, ZNF713, ZNF821, ZSCAN5A, DNMT1, TSHZ3, DPF1, ZNF699, SIX5, AKNA, ZNF585B, FOXP3, SREBF2, ZNF491, MYOG, ZNF761, ZNF362, LIN28A, ZNF461, LHX4, ZFX, ZNF324, ZNF827, GCM1, GATAD2A, ZBTB24, FOXD3, HEYL, ZNF736, PIN1, TMF1, ZNF705D, LCORL, ZNF43, YBX3, SP5, ZBTB32, NFIA, ZNF596, CENPA, ZNF598, GSC2, FOXP1, DLX3, ASCL1, ZNF563, NOTO, ZNF790, MYSM1, ZHX1, TIGD7, RHOXF2B, LYL1, HSFX1, HOXB9, DMRTA2, NR2C2, ZNF490, FOXO4, BNC2, MLXIPL, GATAD2B, GLI3, ZNF229, ZNF484, ZNF541, NR2F6, ZNF687, FAM170A, ZNF639, PPARD, LHX8, PITX3, ZEB2, ZNF26, ZBTB8A, ZNF705G, ZFP37, TBX22, TCF20, ZNF836, VEZF1, LCOR, GPBP1L1, ZNF878, ZNF660, FOXQ1, ZNF236, RFX3, RREB1, ZNF157, SP100, RFX7, ZFP2, THAP4, ZNF559, MSX1, ZNF558, RFX4, ZNF266, HSF4, MEIS3, ZNF107, TERB1, ZNF253, AEBP2, THAP1, KLF17, NFIC, PRDM16, MAFB, ZNF281, ZNF682, ZNF664, ZNF454, FOXO1, ZNF69, SP140L, USF2, DLX4, ZNF268, GRHL3, KLF1, ERG, ZNF488, ZNF705A, TFE3, KDM2A, GSC, ZNF385D, ETV4, RORB, ZNF589, REL, HAND1, ZNF385A, PRDM12, ZFP82, NEUROG2, MEF2D, ZNF75D, TET1, SMAD4, BACH1, GATA5, MESP1, IKZF5, DLX6, HOXA3, NRF1, ZNF446, CENPB, OTP, ASCL4, SNAI3, HES1, ZKSCAN3, ZNF831, ZGPAT, FEZF2, NR6A1, SOX30, PRMT3, ZNF514, BHLHE23, ETV5, TGIF2LX, RAG1, DMRT1, ZNF397, ZNF556, TGIF2, ZNF99, USF1, RHOXF2, FOXR2, ZNF460, SOX7, SKIL, ZNF311, ZBTB5, ZNF641, TBX5, MTF2, ZNF696, ZNF114, ZNF678, SHOX, STAT4, ZNF879, DMRT2, HIC1, FLI1, ZNF695, RUNX2, FOXA3, CCDC17, ZNF528, ZBTB4, ZNF7, ARGFX, TET2, EEA1, ZNF467, TIGD1, SCX, ZFHX4, ZNF225, FERD3L, ZNF227, OSR2, ZNF557, ZNF432, ZNF331, NR1I2, MBD2, ZNF487, ZSCAN2, TBX1, ZSCAN5C, CEBPE, ZNF805, GFI1B, NFXL1, ZNF770, BPTF, ZNF668, ZBTB1, ZNF80, BAZ2B, PLAGL2, TSHZ2, PRRX2, E2F5, ZNF423, ZNF471, ZNF615, ZNF507, TP63, CSRNP3, ZNF398, ZNF776, HNF4A, ZNF66, ZNF414, KLF8, GTF3A, ISX, SOX5, TBX2, CASZ1, PRRX1, ZNF277, JUNB, ELK1, BHLHE22, TFCP2, ZBED6, SHOX2, ZNF853, FOXM1, PURA, ZBTB38, ZFP28, NEUROD6, TFAP2E, ZNF81, ZNF774, SIX2, ASH1L, IKZF3, CREB3L2, ZNF90, ATF4, ZNF496, ZFP69, HIVEP2, NFATC2, CPEB1, LBX2, ZNF572, ZNF300, FOXP4, SCML4, ZNF540, ZNF17, ETS2, ZNF567, ZNF652, HNF1A, DEAF1, IRF1, IRF9, MXD4, BARHL1, ZNF502, MYRFL, HIVEP3, HOXA1, ZNF154, PATZ1, SOX6, FOXD4L3, ZNF354B, NR1I3, CEBPG, OSR1, ZSCAN9, RFX1, PCGF6, NR0B1, ARID3C, ZBTB3, ATF7, ZFPM1, ZNF57, BMAL1, ZNF70, RUNX3, ZNF784, PRDM14, ZNF689, POGK, GFI1, E2F6, E4F1, DR1, MTF1, ZBTB39, ZNF341, CTCFL, ZBTB10, DBP, BNC1, ZNF574, NFIL3, DRAP1, MEIS2, PURB, ZNF148, TFAP4, E2F1, MIXL1, FOXI1, ZBED2, PLAGL1, POU6F1, NCOA2, ZNF585A, NRL, ZNF813, SETDB2, ZNF470, KLF2, ZNF516, ZNF408, ZNF44, KLF12, TBX19, ZNF680, RAX, ZNF329, JRK, ZNF345, ZFHX2, DMRTB1, KLF15, ZNF829, INSM2, SOX9, SPI1, ZNF382, PBX1, ZBTB20, ZKSCAN5, STAT5A, EBF3, ZNF292, NFE2L2, PAX3, ZNF844, TERF2, ZNF519, ESX1, ZBTB35, HOXC10, ZNF546, ZNF625, ZNF324B, GTF2IRD2, HBP1, RFX8, AKAP8L, DBX1, FOXD2, ZNF254, FOXD4L1, CREB5, ZNF417, ZNF692, EVX2, OVOL1, PRDM13, ZNF71, ZFP91, IRF5, ZNF439, ZNF577, ZNF740, ZNF544, HOXA9, BATF2, HMX2, MYPOP, ZNF444, PHF20, POU2F1, ZNF85, RBSN, OTX1, HES7, MYF6, ZNF786, FBXL19, ZNF385B, VDR, ZNF3, GBX1, SOX12, PAX9, ZNF746, CPXCR1, HOXB4, LEUTX, GTF2I, ZNF620, ZBTB43, ZNF724, TBR1, NPAS1, ZSCAN12, PEG3, ZNF326, GATA4, ZNF433, ZNF613, ZNF431

Column: 41598_2024_54724_MOESM4_ESM.xlsx-Integrated_meanRank-Transcription_factors_identified_in_model_3
Genes (12): ETS2, ZBTB16, BCL6, FOSL2, KLF11, HAND2, SOX9, CEBPD, SMAD3, GATA6, STAT6, FOXO1
